Paper: PMC8334288
Source: Rummagene, which extracts columns of genes from supplementary tables. Genes are given as human symbols even where the study used another organism, and not in the table's order.

Column: MOL2-15-2185-s003.docx-0-Gene_ID
Caption: gene and calculated by using the 2−ΔΔCt method. The primers are given in Table **S1**  Table S1. qPCR primers used in the study  Click here for additional data file
Genes (17): LGR5, RPL41, MYC, TCEAL1, SOX2, IL6, AXIN2, CTNNB1, KLF4, KRT19, CDH1, ABCG2, NANOG, NOTCH1, CCND1, PLAU, ANXA3
